Source: Rummagene, which extracts columns of genes from supplementary tables. Genes are given as human symbols even where the study used another organism, and not in the table's order.

Genes (207): GUCY2D, RYK, TYRO3, TNFRSF25, ITGAE, ERBB3, GUCY1A1, IL23R, FGFR4, ITGAL, PDGFRB, ITGA2B, ERBB4, PTPRD, CSF1R, ITGB1, EPHA4, NLRC3, ITGB4, IL9R, ACVR2B, EDAR, IL10RA, FLT1, BMPR2, IL17RE, TGFBR1, IL36R, NOD2, FLT3, BMPR1B, TLR4, AXL, IGF1R, ITGA10, IFNGR2, TIE1, TNFRSF19, PTPRU, PTPRQ, ALK, EPHA3, RIGI, TEK, IL17RC, FGFR1, TLR8, TNFRSF11A, EGFR, ROR2, TNFRSF21, GUCY1B1, PTPRZ1, ITGB5, MST1R, GFRA3, IL12RB2, PTPRO, IL27RA, TLR3, PTPRM, ACVRL1, IL12RB1, EPHB2, IL2RB, ITGB8, IL20RA, IL2RA, ITGA8, PTPRR, DHX58, GFRAL, PTPRT, CIITA, LIFR, TLR6, PTPRK, CD40, EPHA5, NLRP6, KDR, TNFRSF8, IFNAR2, INSR, STYK1, TNFRSF13C, NPR3, ERBB2, GFRA2, BMPR1A, NLRP9, IL13RA1, NLRP12, NLRP14, ITGA1, MUSK, TLR5, FLT4, ACVR1C, IL31RA, DDR2, EPHB4, FAS, ITGA5, PTPRE, IL17RD, IL5RA, GUCY2C, IFNAR1, PTPRN, PTPRA, ITGB6, NGFR, ITGB7, ROS1, ACVR1B, IL17RA, TNFRSF4, TLR7, ITGA11, TNFRSF1A, IL33R, SIGIRR, AMHR2, EPHB3, RELT, TLR1, ITGAM, IL13RA2, EPHA1, IL1R2, IL21R, PTPRC, NLRC5, GFRA1, RET, CNTFR, GHR, PDGFRA, TNFRSF13B, ACVR1, IL7R, PRLR, OSMR, NLRC4, ITGA4, IL20RB, NLRP5, EPHA7, IL4R, ROR1, ITGAV, PTPRJ, IL17RB, NPR1, ITGB2, TNFRSF1B, NTRK3, EPHB6, GUCY1A2, ITGA6, MET, INSRR, IL1R1, ITGA9, ITGA2, IFIH1, LMTK1, NTRK2, IL22RA2, IL6R, EDA2R, EPHA2, PTPRF, EPHA6, NLRP3, IL6ST, ITGA3, PTPRG, IL22RA1, CSF3R, LEPR, MERTK, EPOR, LMTK2, EPHB1, PTPRB, TGFBR2, DDR1, FGFR2, CRLF2, NTRK1, EPHA8, NLRP1, GUCY2F, MPL, TGFBR3, KIT, NLRX1, NOD1, GFRA4, TLR10, TNFRSF9, TNFRSF11B, NPR2, IFNGR1, ACVR2A
Column: 42003_2022_3857_MOESM6_ESM.xlsx-c-Unnamed_5
Caption: (HUGO Gene Nomenclature Committee)28,29 of their encoded products (Supplementary Fig. S1 and Supplementary Data S**3a–i**)  Supplementary Data S3

Genes (1176): TEX14, TRIB1, PSMD14, PIM2, WEE1, HSD11B2, OGG1, NPEPPS, TBCK, GAD1, ADAM11, SRD5A2, CA2, CA12, SGK1, NUDT7, ADCY2, NOS2, PKM, CPXM1, PLA2G4B, FBXO11, CLK2, PIP5K1A, OBSCN, RIPK1, TAF1L, KAT6B, MAST1, ADAMTS1, MBTPS1, PC, PCCA, INPP4A, PRKAR1A, TAT, CDK17, PIK3C2A, CSNK1D, ADAMTS15, CYP4F22, ERAP1, ERAP2, PTGS1, ACHE, CAMK1G, USP14, ACACA, MARK2, KDM3A, CERS2, CASP3, STK17B, LVRN, DDAH1, CA1, CPA1, TRRAP, MOK, PPIA, DYRK1B, ATAD2B, ACER2, SENP1, MAP2K7, PARP3, TMPRSS6, PRKAA1, ULK3, INPP5B, XPNPEP2, MMP15, F11, CPN1, SUV39H2, PSKH1, IYD, MOS, CAT, KDM8, ASAH2B, MFN2, BCHE, PIK3C2B, SPHK2, PLPP3, CES1, MAPKAPK5, IDI1, CAMK1D, SIRT5, CDK15, NOX4, ACOD1, TTK, CYP26A1, CBR1, PDE6H, DPYD, CYP27B1, SETD7, PIP4K2B, PRKACA, PINK1, CDKL1, PDE7B, MMP19, SIRT2, HIPK3, HCK, PIK3CB, PISD, KAT2B, CSNK1G2, RNPEP, CYP19A1, PRDM2, VKORC1, IRAK4, CPZ, PDK4, ADAM21, PARP1, CTRC, SMPD3, CASP2, AAK1, GSR, CPA3, CFD, PDE1A, MYO3A, DPEP2, QPCT, DEGS2, SIRT4, PIK3R3, CASK, AKT3, MAP4K2, CYP8B1, RIPK2, TRIM38, CDK11A, KAT5, TXK, SYNJ1, SRPK3, PRKAG1, CPQ, GRK7, AOC3, NIM1K, RAB27A, ENTPD1, UGT1A1, PAK6, MAP3K1, CYP4F2, TAF1, KDM5A, CAMK2B, SIK3, PSMB8, MLKL, SRC, KYAT1, PIK3R1, PFKFB3, PDE4D, KMT2E, HMGCS2, HMGCR, KMT5A, ARAF, CSNK1G3, PNLIP, MVK, SNRK, GALNS, HDAC2, GSK3B, CNDP1, GART, CHAT, CPA6, NT5C1B, CAMKV, KDM1B, CERS5, STK17A, VNN1, KDSR, PTGES3, TSSK2, NPEPL1, RPS6KA4, PLK4, SETDB2, DAPK1, IMPA1, CYP2A13, DNMT1, TRIO, PLA2G7, INPP5A, CAMK1, CYP24A1, CYP2R1, ADAM12, HSD17B2, PLD1, PRMT5, LTA4H, CTRL, HPGD, MMP17, ADAMTS4, SGMS1, ACR, BACE2, PTGS2, PRSS2, LIPE, GRK3, PKN1, MAP3K14, MAK, PGC, CYP4X1, GRK1, ADAM30, INPP5D, PRKAG2, PON3, MAP3K12, UCHL3, STK25, PRKAA2, MMP1, UHMK1, LIMK2, NEK11, TGM2, PAK4, MAP3K19, DYRK4, NEK6, PHKG2, NOX3, KLK5, PSEN2, DSTYK, NT5C, ASPG, CYP26B1, PLK3, TSSK4, EIF2AK1, BRSK1, CDA, CLOCK, KLK8, BRD8, ALDH5A1, MAP2K1, AMD1, FDFT1, PDE1C, KMT5C, EIF2AK3, ANKK1, CYP46A1, PRKCZ, CA14, RIOK1, ADAMTS17, MAP3K2, WHR1, NOS3, ALDH2, CERK, ATR, TTBK2, CYP3A4, WNK2, PDE8A, TNK1, BUB1, TSSK1B, ALOX15B, HRAS, AOPEP, MMP20, IMPDH1, CTSC, CPB2, ABHD12, NEK2, NT5E, OTULIN, IMPDH2, PDE9A, CA7, MAOA, EGLN3, BRD7, MAP3K13, DBH, MARK3, KLK6, NT5M, NEK5, MYO3B, TNIK, RPS6KC1, ACER3, PIK3R5, PKDCC, PADI3, CBS, TYK2, ABL1, HPSE, CAPN1, ADK, PIK3C3, BMX, CLK3, SPHK1, PAK5, CDK3, MAP2K5, CLK1, CYP2S1, MASTL, HIPK1, AKR1B1, CSNK1E, CYP4V2, GTF3C4, HDAC7, USP5, PRSS3, NSD1, UGCG, LAP3, MAP3K11, F12, ADCY7, CDKL3, ADAM2, KL, CAMK2G, NCOA3, MYLK4, KDM5C, HDAC3, TRIM33, CYP27C1, SQLE, ADAM17, MAP2K2, GSTO1, PRMT6, GATM, PRKCE, ADCY9, DAGLB, RIOK2, OCRL, EHMT1, PLCD4, AKT1, PNP, PPME1, LIPF, PRKACB, PNMT, CAMKK1, SENP8, LATS1, RBBP9, IDH1, INPP5K, AKT2, KAT2A, CYP4F3, GAK, CA5A, DUOX1, PRKAR2A, MAP3K6, WNK3, PMVK, LATS2, PREP, ALOXE3, ADAM19, ADAM7, HDC, SMPDL3B, PRKAB2, FAAH2, ACAT2, RRM2, PRMT2, MELK, CYP1A1, LNPEP, KRAS, SGPP1, KATNA1, NEK4, TESK2, ADAMTS10, CYP2D6, MAPK4, PAK2, PRKAR1B, KAT7, ASPNAT, CDK4, SMPDL3A, PRMT3, CA4, MMP25, PLA2G4E, JMJD6, ABHD6, PIK3CA, DUOX2, PLA2G4D, PDE4C, F9, KMO, MAP3K5, EZH2, CPA4, GCSH, DIO3, CTSL, EIF2AK4, PON2, CYP2J2, CHIA, STKLD1, CASP8, IRAK3, MAPK10, HDAC4, RPS6KA5, ROCK1, STK31, PDE2A, ADCY5, CDK2, TAOK1, MAP3K8, CYP26C1, CTSA, STK33, STK35, KMT2C, CPN2, KDM4D, PRKCB, CTSS, STK4, PDE1B, PI4KA, PDK3, STRADA, DCLK2, EEF2K, ADCY4, CGAS, PLA2G4F, ADCY3, PIP5K1C, VRK1, NEK1, PKMYT1, PTGIS, AHCY, ADAM22, SETDB1, ACE2, RPS6KA6, IMPA2, MMP12, TRHDE, HPGDS, CDK16, ILK, CASP10, PRKDC, ODC1, PKN2, MAPKAPK2, TOP2A, ADAMTS18, SPTLC3, PLK2, RPS6KA2, GZMK, KLK4, SIRT7, TAOK3, PRKD3, MYLK2, CNDP2, CTSV, GRK2, ACER1, ADCY1, PRKG2, MAP4K5, SENP7, CYP51A1, GZMB, ADAMTS20, BRAF, MAPK13, NEK9, PLG, LGMN, KDM6B, SAMD8, PDK2, PRSS8, TLK1, PAK3, ENTPD2, LSS, PCSK7, DPP7, PDE6A, ADAMTS7, RNPEPL1, CDK6, RIOK3, PLA2G2F, CYP4F11, TSSK3, PGA5, STK3, MAPK6, KDM3B, NAPEPLD, RAPGEF3, CDK11B, MAP3K4, PDE4A, CSNK2A2, TOP1, MAST3, ULK2, PRKCH, PRMT1, PLPP1, PLCB1, GLS, AURKB, PADI1, TMPRSS2, IDH2, ADAM23, INPP4B, CPE, CDK18, ACAT1, IKBKE, VRK3, PDE6B, TTBK1, TTN, EGLN1, FNTB, DAPK2, INPP5E, ADAMTS5, AZIN2, NSMAF, HDAC6, DAGLA, PCSK9, GBA1, SIK1, KAT6A, LIMK1, RIPK4, GSK3A, TPO, LRRK1, AEBP1, COQ8B, CEL, PIM1, CYP7A1, NEK8, HDAC8, ARG1, CDK12, PPAT, ITK, ECE1, EHMT2, PRKCG, CLK4, HIPK4, CA9, ADAM20, PLA2G4A, ADA, PHF8, PRMT8, BCKDK, WNK4, GGCT, IDE, DYRK3, STK16, PLA2G5, METAP1D, SGPP2, PTGES2, GRK4, LPIN3, MAPK9, NT5C1A, XPNPEP1, RCE1, RAPGEF4, MAP3K7, ADAMTS6, HASPIN, STRADB, GAA, TSSK6, ELP3, AURKA, NRAS, WEE2, PLAT, ACSS2, MAP3K9, ADAMTS19, ERN2, DMPK, PAK1, FAP, HMOX2, SIRT1, PI4KB, CTSH, BRD9, CDK8, FDPS, SGPL1, RIPK3, CSNK2A1, TPP2, ADCY10, LPIN2, ULK1, STK32C, MOGAT2, LCK, CTSF, PIK3R2, SIK2, CSNK2B, PTGDS, KDM4B, STK32B, PASK, FER, CYP2B6, CTSD, PLA2G2E, PTK6, PHF2, MLYCD, PDPK1, PHKG1, SRPK2, CYP21A2, BRD2, PLA2G3, PROC, CPM, CDKL5, CDC42BPG, PLCB3, COQ8A, IDO1, KALRN, SPTLC1, PIK3CG, DPEP1, CERS3, ADAMTS16, PLCZ1, MMP2, MMP11, AMY2A, PSMB2, ADAM33, PLAU, BUB1B, ITPKC, BCAT2, MAPK8, FKBP1A, SMG1, CASP6, GZMA, CYP1A2, MMP28, TWF2, KDM4A, ALOX15, CRBN, MAP3K20, KLKB1, PTGES, ENPEP, HPD, WNK1, RRM1, MAP4K3, GRK6, BAP1, TRIB3, NRBP1, CYP2U1, MGAM, CPB1, NOX1, DPP4, CMA1, ABL2, HDAC11, PCSK1, CASP14, DNPEP, STK38, RSKR, ADAM8, ADAMTS12, LRRK2, MYLK, ADCY6, FES, CHUK, CYP2A7, MAST2, DYRK1A, PLCG2, ALPK1, PDE6D, PLCH1, PRMT9, GGPS1, KLK1, PRKAR2B, DEGS1, MPST, KAT8, PBK, ATM, MKNK2, STK38L, CTSK, DPP3, MVD, PIK3R4, TP53RK, BCR, PRKD2, STK26, ST14, CSK, MAP2K3, TYMS, PDE4B, HMOX1, METAP2, CDK5, PRCP, JMJD1C, CASP1, PREPL, DDC, F10, MMP8, GRK5, CARM1, DDAH2, NEK7, ATAD2, SRPK1, MAP4K4, PRP4K, PSMB9, CAMK4, PDK1, MMP16, NRK, MMP26, MGLL, CYP2F1, LPIN1, PLA2G1B, MAPK3, SPR, PAH, NLK, METAP1, FGR, TRIM24, DGAT1, MAP3K3, PTPN1, PRKG1, ADAM10, SYNJ2, MAPK1, MAPK15, KDM6A, MAST4, AURKC, HDAC1, CPXM2, CYP3A7, MMP23B, ABAT, PLCD1, PNCK, NCOA2, MYLK3, STK32A, TESK1, ALPK3, OXSR1, JAK2, IDO2, PSMB5, CTSB, GCK, PIK3C2G, KLK7, TAOK2, PLCG1, CASP5, SGK2, BLK, DYRK2, BMP2K, TNNI3K, MAP4K1, DIO1, C1S, ADCK1, PTPN22, NEK10, CYBB, PRKAG3, MTOR, TPH1, DHODH, ERN1, UCHL1, ECE2, PRSS1, SRMS, DPP9, RRM2B, MAPK11, PLCH2, CASP4, SUV39H1, PDE7A, OGA, PXK, CPO, CDKL2, CTSG, PLA2G2A, PLCB2, BACE1, MDM2, SPTLC2, SPEG, RPS6KB1, HAT1, NCOA1, CDC7, MFN1, ADAMTS9, CTSZ, DCLK3, CAMKK2, CDC42BPB, REN, SETD2, CDK7, BTK, CDK9, PDIK1L, PDE3A, HSD11B1, PTEN, SMPD2, CDK13, INPPL1, DCLK1, KDM2A, PRKCQ, TWF1, STK11, SCYL1, KDM7A, VRK2, MINK1, PSMB6, IRAK1, PIP5K1B, CTH, AOAH, ABHD2, SIRT3, CAMK2A, ACE, MARK4, TDO2, SMPD1, MMP24, TBK1, PRKCD, SGMS2, PRKCA, KLK14, MTR, ALOX12B, ADAMTS13, RPS6KB2, CDC42BPA, LOXL2, PTK2, PDE8B, NAALAD2, CERS1, TLK2, MATK, ASAH1, CYP2W1, SMPD4, CERS4, LYN, HDAC5, CA13, PADI4, PLD2, MMP3, MAOB, STK10, PIP4K2C, PTK2B, PPM1D, TBXAS1, MKNK1, PCSK6, PCSK4, CSNK1G1, TH, CIT, MME, PON1, CYP17A1, IRAK2, CFB, ADAMTS3, ADAMTS14, HMGCS1, HIPK2, ADAM15, SGK3, PDE5A, MAP3K10, FYN, ADCK2, CDK14, ELANE, LTC4S, ITPKB, ATG4B, LOX, EZH1, CYP3A43, CASP7, PIKFYVE, STK36, PLCB4, GGH, NT5C3A, C1R, F2, DHFR, NAALADL1, PLA2G12A, NUAK2, COMT, DOT1L, YES1, RPS6KA3, XDH, INPP5J, FNTA, PKN3, CILK1, PKLR, PDE10A, TNKS, ALOX5, CPA5, CASP9, PDE3B, PSMB1, CAPN2, MMP9, FAAH, PDE6G, ROCK2, SCPEP1, CDK10, NT5C2, LIPG, GAD2, ALOX12, CSNK1A1, STK39, TOP1MT, EIF2AK2, PRKD1, USP1, MAP2K4, KMT2A, MPO, ADAM9, SENP6, PSEN1, SBK2, PLCE1, PIK3CD, USP2, PRMT7, BRD3, KDM1A, TEC, ADCK5, CDK1, TRIB2, CYP27A1, SCYL2, KDM5B, TMPRSS11D, SETD1B, CYP2A6, KDM4C, RAF1, ARG2, PAFAH2, TRIM28, TNK2, ZAP70, HDAC9, NAAA, JAK3, MAPK14, STK24, CYP1B1, FOLH1, PI4K2B, EED, ASH1L, MAPKAPK3, PCSK2, KMT2D, PARP2, CHEK1, KDM2B, CYP7B1, PIP4K2A, KSR1, PLA2G2D, PDE6C, INPP1, TASP1, ADCY8, DNMT3A, MMP14, ULK4, STK40, EPHX2, RPS6KL1, BRSK2, FURIN, PLA2G6, ADAMTS2, BRD1, GGCX, CHEK2, PCSK5, APEH, XPNPEP3, SMYD2, CYP39A1, PIM3, FRK, MMP13, CPA2, CERS6, PORCN, DPP8, NOS1, EGLN2, RPS6KA1, MARK1, CYP4F8, CELA1, PRKAB1, ACACB, PLPP2, BMP1, PRKCI, HUNK, SIRT6, MAPK7, PLCD3, CYP11A1, KSR2, CYP3A5, ADAM18, MAPK12, JAK1, FBXO10, PDE11A, ITPKA, CYP2E1, HDAC10, TNKS2, F7, NEK3, MMP7, PCCB, CDK19, ADAM28, NRBP2, CDKL4, MAP2K6, PLA2G10, KMT5B, TRIM21, NUAK1, DAPK3, SLK, CPD, IKBKB, MMP27, CPVL, TYR, TPH2, PEPD, ANPEP
Column: 42003_2022_3857_MOESM6_ESM.xlsx-d-Classification_of_camel_SON_basal_genes_-_enzymes
Caption: (HUGO Gene Nomenclature Committee)28,29 of their encoded products (Supplementary Fig. S1 and Supplementary Data S**3a–i**)  Supplementary Data S3

Genes (1076): KMT5A, PORCN, BRD8, CA9, MAP3K1, ABL2, KAT6B, KMT5B, CDKL3, NUAK2, CTSZ, PTGES3, CERK, STK32B, MAPK8, NAPEPLD, BMP2K, MLYCD, XDH, MVK, PAK1, DPP8, NPEPL1, SPR, ODC1, CTSH, BACE2, CYP1B1, ADAMTS12, MMP15, DPP7, ALOXE3, AOPEP, BAP1, EED, MKNK1, AOC3, KDM4B, SPTLC2, AMD1, PLA2G5, SPHK1, DGAT1, ROCK1, PSMD14, PLA2G1B, CYP2U1, CDK13, CDK15, BRSK1, NLK, MLKL, SIK3, DCLK1, KSR2, PIK3CD, ABL1, RNPEP, CAT, INPP4B, CPXM2, CDC7, HDAC2, STK17B, CSK, KDM5C, CYP2F1, MAP3K9, CYP26C1, BRAF, PMVK, SRD5A2, DUOX1, NSMAF, FBXO10, MARK4, SIRT2, PKMYT1, CASP3, ACER2, ADAM21, TSSK1B, IKBKE, CPA6, SMG1, DAPK2, MAP3K12, PRKCQ, PLK4, MAST2, PPM1D, CA12, F7, SETDB1, IDE, CPE, MAP3K6, SMPD3, ERAP2, TLK2, RCE1, PIK3CB, RBBP9, TDO2, MYLK3, FAAH2, ULK3, PON1, IMPDH1, TPO, TP53RK, BRD9, ZAP70, PDE4B, HDAC11, RAB27A, ADAM18, CAMK2B, MAP2K6, ABHD2, JMJD1C, RAF1, TTBK1, SRC, MFN2, PRKAR2A, PKDCC, ATR, NRK, JMJD6, MAP2K3, DDAH1, SMPDL3A, ADCY9, CA13, SIRT7, IRAK4, HSD11B1, GTF3C4, PIM2, ALDH5A1, HDC, PKLR, PDE7B, PLG, WNK1, HAT1, PLCE1, PARP3, CTSL, CYP11A1, SGMS2, CHUK, KDM1A, COQ8A, PIP4K2C, DHODH, TRIB3, HIPK2, SMPD1, BRD3, MGAM, RIPK3, TGM2, ADCK5, IMPDH2, EIF2AK3, KDM1B, NUAK1, PRKAR2B, PAK4, MAPK9, PADI1, NEK2, LPIN2, SETD2, GAD1, SMPDL3B, MYLK4, MMP20, BUB1, PDE6A, DCLK2, PTGIS, PIM3, TTBK2, CRBN, FER, KDM4D, ADAM9, CDK4, CPA4, RPS6KA3, TPH1, NT5C2, ACER1, ADAM19, MAPKAPK5, PDE6G, PLK2, PLA2G10, UGT1A1, IRAK1, CHIA, PRCP, OGG1, MAP3K3, AURKB, MBTPS1, SBK2, PRKAR1B, MAPK1, MYLK, GBA1, HDAC4, MAPK7, PAK2, PLCH1, MMP7, PAK5, CPO, ULK2, ADAMTS9, SGK1, TRIB1, PLCB1, ADCY6, IKBKB, PIP5K1C, RPS6KA4, LCK, HDAC10, ABHD6, MAP3K11, KLK7, DYRK2, RNPEPL1, KDM4C, AKT1, MAPK12, GRK2, PRKACA, MMP13, KLK1, KAT7, MELK, MAPKAPK3, NOS1, ATM, SETD7, PHKG1, USP2, ACOD1, ARAF, TNKS2, PLCZ1, KLK6, PLA2G4D, PLCB3, ADAMTS1, ABHD12, USP1, PREPL, PIK3R5, GATM, RIOK3, CA2, INPP5A, CLK3, NEK5, RPS6KA5, HDAC5, NEK3, PRKACB, CERS1, CPA1, GSTO1, HCK, PDK1, SUV39H2, MAP3K10, SGMS1, MAOA, PEPD, CYP39A1, CERS3, PIM1, PDPK1, KMT2D, PLA2G4F, ADAMTS7, PNLIP, KMT5C, CTH, ALOX12, PDE3B, GCK, CHEK2, DDC, ATAD2, ADCK2, PRMT6, STK25, ADCY5, PIKFYVE, PDE1C, MAP4K4, PDE3A, GAA, DPP9, MOK, CASP7, NEK4, PTEN, PRKG1, PIK3R1, ASAH1, MPO, CA7, AURKC, LRRK1, NAALADL1, CTSA, MMP25, KDM2B, NPEPPS, EPHX2, SIRT1, TASP1, NEK9, ASPG, HPD, CDK7, AEBP1, SRPK1, KLK5, XPNPEP1, ITPKB, CDK19, PRKAB1, TNKS, TRIM21, DSTYK, CAMK1D, NEK6, ANPEP, EIF2AK2, PCSK4, PCCA, STK4, ADCY8, UCHL3, PRKAA1, MAP4K2, GSR, MINK1, PLA2G12A, ULK1, HDAC6, MME, PAK3, PLA2G2A, CDK6, CTRC, MAP2K7, UCHL1, STK26, PLA2G2E, SGPP1, CYBB, MKNK2, PSMB8, PRKD3, NCOA1, KDM3A, BCAT2, GSK3B, PDE5A, VRK3, IMPA2, TRIM38, CYP51A1, PRMT1, MMP12, AOAH, PTGS2, BCR, LVRN, PPAT, KMO, KDM3B, SCYL2, LSS, SMPD4, SMYD2, CELA1, PCSK7, XPNPEP2, DAPK3, PDE10A, RIPK1, MAP3K19, FDFT1, SCYL1, STK38, SENP7, CERS4, CASP14, LATS1, PXK, PDE8A, AKR1B1, RRM1, IDI1, LYN, CYP4X1, PARP1, TBXAS1, TBK1, TAOK1, PLCG2, PCSK6, CYP4F3, INPPL1, RSKR, HIPK3, SIRT3, AKT2, HMOX1, GLS, PDK4, CYP7A1, ADAMTS14, NOX3, ADAM28, WNK2, RIOK1, CYP2S1, TYK2, KMT2E, DAPK1, GART, HDAC7, TNIK, FURIN, LGMN, ARG1, WNK3, PTK2, REN, COMT, FDPS, PIK3C3, RPS6KA2, NEK7, ACAT2, CA5A, CAMKK2, CPA2, BMX, CSNK1G3, BMP1, PRKCD, PSMB2, MAPK13, ACACA, STK10, CA1, GGPS1, PLD2, RRM2, MTOR, HDAC1, MDM2, NT5M, JAK2, ADAM23, NEK1, CYP26A1, NRBP1, CDK10, EZH1, DEGS2, GRK1, ACHE, MAP4K3, PKN2, NSD1, SGPL1, NCOA3, RPS6KA1, ADAM22, STKLD1, CNDP1, LIMK1, ADAM12, SGPP2, MAP3K2, ADAM20, AURKA, CYP7B1, CDK12, ADA, SIK2, DCLK3, STK36, PLCB4, STK11, TYR, CTSS, PPME1, MMP17, PLCD3, ADAMTS10, PTGES2, HMGCS2, ECE1, ATAD2B, MMP9, PLPP2, CDK9, KAT5, ADAM7, PIP4K2A, CPD, SETD1B, GRK3, AZIN2, MMP8, MATK, DNMT3A, SRPK3, STRADA, GZMB, BLK, KDM5B, IYD, PIK3R4, CDKL1, PARP2, PTPN22, BTK, ADK, CDK8, CYP2W1, PARP6, MAP4K1, CAPN2, ALPK3, PRKCG, SPEG, PRP4K, ACAT1, ADCY2, TMPRSS11D, CTSV, CYP2B6, INPP5K, MAST1, STK24, ST14, DEGS1, ACE2, BRD1, ALOX15B, ABAT, PRKD2, PRKAG2, NIM1K, NOS2, SQLE, PADI3, CLK4, CNDP2, MAST3, RPS6KA6, MAP3K7, BACE1, MMP11, MMP26, PRMT9, PFKFB3, C1S, RPS6KL1, MAP3K8, PIP4K2B, CTSD, CDK17, DPYD, F12, PKN3, MMP16, VRK1, PBK, MAPK10, F9, ASH1L, STK16, CASK, PKN1, MAP3K5, ELANE, CLK2, CDK5, PLA2G2F, ADCY4, MAP2K4, IMPA1, DIO1, NEK8, ERN1, PDK2, PIK3C2B, VRK2, STK32A, NAAA, EIF2AK4, MMP2, NEK10, NRAS, GALNS, MTR, LPIN1, GZMK, OXSR1, CHEK1, STRADB, PRDM2, PSKH1, YES1, PSMB6, TAT, KATNA1, F10, GAK, PI4KB, QPCT, LATS2, PAK6, TLK1, CSNK1G1, MYO3B, MAP3K4, PAH, CILK1, LAP3, MYLK2, PDE7A, CIT, TTN, PDE4A, ROCK2, CYP26B1, CDC42BPB, PLA2G7, TNK2, TEX14, ELP3, CSNK2B, TSSK4, PLCH2, PSMB9, SIK1, PASK, TH, CTSK, CTSB, ADAMTS4, MYO3A, CDC42BPG, TNK1, ACSS2, KALRN, HSD17B2, NT5C1A, FES, HASPIN, DDAH2, PRSS8, TOP1, CYP4F22, MARK1, PLD1, VNN1, PLK3, TMPRSS2, PTK2B, FOLH1, TRHDE, PON2, INPP5E, CDA, DYRK1A, PLPP1, SUV39H1, KDSR, ATG4B, CASP9, DUOX2, LOXL2, MAP3K14, STK38L, MMP1, CDK3, PADI4, PDE6H, STK39, PNP, ITPKC, ENPEP, USP14, PIP5K1B, JAK1, ALOX15, SENP1, CERS6, TESK2, TRIM24, MAP4K5, GGH, MVD, ADAMTS5, PRMT5, KLK8, CYP1A1, SETDB2, MAST4, PRKDC, PCCB, LTC4S, STK32C, CYP8B1, CPB1, LIPF, CDKL5, UNG, BCHE, EIF2AK1, SGK2, KAT2B, ADAM17, ADAMTS3, CAMK2G, RPS6KC1, ILK, CPA5, INPP5B, CLOCK, HDAC9, PNCK, PRKAA2, BRD7, PDE9A, PLAU, PDIK1L, MMP24, CYP1A2, CERS2, CYP4V2, BCKDK, ALPK1, TSSK2, PLCD1, TSSK6, HMGCR, MAOB, CTSC, LIMK2, DBH, TESK1, ADAMTS17, PTPN1, STK35, ITPKA, PDE1B, COQ8B, CASP10, ADCY10, NT5C3A, FYN, NEK11, CDK14, CAMK1G, DNMT1, CYP2R1, WEE1, CSNK1G2, MAPKAPK2, CSNK1D, NT5E, METAP1D, IRAK2, ARG2, CDKL2, GRK4, PTGS1, MAPK4, CAMK4, PROC, MMP28, SENP6, C1R, TSSK3, PHF8, PRMT8, KMT2C, RIOK2, ADAMTS15, HMGCS1, CASP6, HUNK, CTSF, WEE2, PCSK5, FBXO11, ANKK1, MAP2K5, MMP19, SCPEP1, DOT1L, SLK, ENTPD1, CPN2, PDE4D, MGLL, IDH1, EHMT2, PRKAB2, MAPK6, PRKCZ, KLKB1, CPB2, SENP8, TMPRSS6, MPST, DYRK3, ULK4, ADAM33, CDC42BPA, RAPGEF4, NCOA2, PLA2G2D, STK40, TPP2, IDH2, EGLN3, PSMB1, KLK14, PC, PI4K2B, PRMT7, MAP3K13, PRMT3, CYP27A1, LTA4H, DPEP1, CYP24A1, NUDT7, PON3, PIP5K1A, PDE6D, CDK18, GGCX, CA14, TRIM28, CTSG, PISD, CPM, DAGLA, FNTA, CSNK2A2, PIK3C2G, WNK4, PLA2G4E, ACE, TBCK, ADAM11, MOS, HSD11B2, PRKAG1, SYNJ1, UGCG, INPP5D, EZH2, ADAMTS19, DPEP2, KAT8, EEF2K, UHMK1, KDM2A, CYP2E1, FAAH, PTGES, HRAS, CDK1, IDO2, PLCD4, CPN1, SRPK2, ADAMTS18, SNRK, PLAT, METAP1, ACER3, SIRT4, KAT2A, CHAT, TAOK2, TOP2A, ADAMTS2, CYP27B1, RAPGEF3, PIK3CG, CPA3, IRAK3, PRKAG3, FGR, OCRL, PHKG2, MAP2K1, CA4, CDKL4, PREP, ERAP1, CYP4F8, ADAM2, NOX4, ADCY7, KL, NOX1, CAMK2A, LIPE, MAPK14, CGAS, F11, MAPK3, TWF1, PDK3, FAP, CARM1, ADAMTS6, DAGLB, PNMT, LOX, MARK3, STK33, ERN2, CAMKV, TAOK3, PHF2, HIPK4, RPS6KB1, GAD2, PDE6C, PGC, VKORC1, PINK1, SYNJ2, PLCG1, HPSE, PCSK1, TTK, CEL, INPP1, LNPEP, PI4KA, TXK, PDE1A, CASP2, MFN1, RIPK2, BRD2, HMOX2, STK3, MMP14, PLA2G3, PIK3CA, KSR1, ADAM10, KLK4, CLK1, CPZ, PRKD1, NAALAD2, PRKCE, F2, SMPD2, ACR, CAMKK1, AAK1, PRKCB, MAK, GZMA, CAPN1, CPXM1, HPGDS, GRK7, MAP3K20, ADCK1, LPIN3, TRIB2, TRIM33, NRBP2, CPVL, FRK, DPP3, PLA2G4A, DYRK1B, PSEN1, RIPK4, PLA2G6, PIK3C2A, TWF2, PDE6B, IDO1, AHCY, PAFAH2, ADCY3, PRKCI, TPH2, CASP8, CDK16, GRK6, ITK, SIRT5, ENTPD2, PSMB5, ALOX5, TEC, SPTLC1, APEH, MMP27, MMP3, PCSK2, METAP2, EHMT1, PRKAR1A, CYP21A2, CYP17A1, GRK5, XPNPEP3, MARK2, OGA, CYP46A1, KDM8, RPS6KB2, PCSK9, MOGAT2, SAMD8, JAK3, KDM5A, HDAC3, CPQ, SRMS, ALOX12B, CDK2, LIPG, ADAMTS20, WHR1, SPHK2, DNPEP, KDM7A, USP5, HIPK1, PDE2A, MASTL, PRKG2, OTULIN, PRKCA, CYP27C1, ADAM15, LRRK2, MMP23B, INPP4A, KRAS, RRM2B
Column: 42003_2022_3857_MOESM6_ESM.xlsx-d-Unnamed_5
Caption: (HUGO Gene Nomenclature Committee)28,29 of their encoded products (Supplementary Fig. S1 and Supplementary Data S**3a–i**)  Supplementary Data S3

Genes (346): ADGRG4, GNRHR, S1PR2, GABBR1, LPAR2, GPR6, PROKR2, OPN5, HTR2C, GPR82, C5AR2, ADORA2A, DRD5, ACKR4, CELSR2, FZD10, MAS1, BRS3, OPN1MW, TAS2R42, TAAR1, GPR84, CHRM3, ADGRA2, VIPR2, MC5R, TAAR5, GRM8, P2RY2, TAS2R50, LPAR1, GLP1R, AVPR1B, OPN1LW, LPAR4, MRGPRX3, HRH4, FSHR, TAS2R19, TAS2R1, HTR5A, TAAR8, GPR39, GRM3, DRD4, GPR150, PTH2R, OPN1SW, TAS2R39, ADORA2B, GPR55, CCKBR, CCR9, LGR5, FFAR3, GPRC5C, GPR18, NPY4R, PTH1R, PTAFR, CYSLTR1, AVPR2, ACKR5, ADGRB3, F2RL2, GPR101, QRFPR, MC2R, LHCGR, GPR157, CNR2, MTNR1A, GPR119, GALR2, PTGFR, GPR153, GPR22, GPR135, ADGRF3, MRGPRF, LTB4R2, SMO, PTGER3, NMBR, GIPR, GPR87, GPR152, ADGRL2, F2R, AGTR1, GPRC5A, ADGRF1, MC3R, ADGRG2, CNR1, S1PR5, NPY2R, GPR35, S1PR3, ADGRG3, GPR26, BDKRB1, ADGRA3, NMUR1, AGTR2, FZD7, MTNR1B, HTR1B, FFAR4, P2RY8, VIPR1, NTSR1, GPR137, HCRTR1, ADGRE1, GPER1, NTSR2, OXGR1, HTR1F, TACR3, S1PR4, BDKRB2, C5AR1, ADGRV1, CASR, GPR27, TRHR, LPAR5, GPR62, PTGIR, TPRA1, ADGRE2, GPR142, PTGDR, CX3CR1, RXFP2, EDNRA, ADGRG1, ADGRD2, HTR1E, GHRHR, TAS1R3, ADRA2B, GABBR2, GPR139, C3AR1, GPR158, GPR156, CCR10, RXFP1, GPR61, TAS2R30, GPR174, P2RY13, P2RY1, FZD1, GPR107, GPBAR1, LPAR6, GPR37L1, CXCR3, ADGRB1, CXCR5, GRM6, GPR88, CCR3, HCAR3, LPAR3, TAS1R1, HTR2B, GPR31, APLNR, CHRM5, CMKLR1, XCR1, ADRB2, DRD2, DRD1, SSTR2, GPRC5D, ADRA2A, P2RY14, GPR176, GRM4, FZD5, OXER1, TAAR2, GPR15, MRGPRX4, OPRM1, ADORA1, GPR42, GPR149, CYSLTR2, GLP2R, ADGRG5, GPR141, ADGRA1, ADRA1A, P2RY12, HRH1, CCR6, TACR1, SSTR1, TAAR6, PTGER1, ADRB3, CHRM1, OXTR, ADGRG7, CCR2, HCAR1, HTR4, FZD8, TAS1R2, P2RY10, FZD9, FZD2, GPR17, PTGER4, GPR12, GRM7, FZD3, HTR7, CMKLR2, ADGRE3, GRM2, GPR143, SCTR, SUCNR1, GPR161, GPR19, OPRK1, ADGRG6, F2RL1, TAS2R41, TAS2R43, GHSR, FFAR2, CXCR4, GPR50, MCHR2, TAS2R46, ADGRE5, CCKAR, GRM1, CHRM4, TAS2R7, GRPR, TAS2R20, NMUR2, EDNRB, PTGER2, ADGRL3, GRM5, GPR173, CCRL2, S1PR1, RXFP4, GPR33, ADGRL4, ADGRF5, ADGRL1, ADGRB2, NPY5R, CCR7, NPY1R, P2RY6, HRH2, GPR3, TACR2, MRGPRG, F2RL3, SSTR5, TBXA2R, GPR34, ADGRF4, GPR4, CXCR2, PROKR1, GPR68, GPR65, CXCR6, ACKR1, CRHR2, GPR179, TSHR, LGR6, TAS2R10, CCR4, OPRD1, TAS2R13, TAS2R38, NPBWR2, ADRA1D, GPR20, ACKR3, GPRC6A, CALCRL, OPN4, NPFFR1, ACKR2, TAS2R31, GPR132, MCHR1, NPSR1, UTS2R, FZD4, GPR151, GALR1, ADCYAP1R1, CELSR1, NPFFR2, MRGPRX2, CHRM2, GPR37, AVPR1A, OPRL1, ADGRD1, GPR171, ADRA1B, GPR85, CALCR, HTR2A, HCRTR2, NPBWR1, CELSR3, HTR1A, CCR5, GPR162, TAS2R14, MC4R, FZD6, SSTR3, PTGDR2, HRH3, LGR4, GPR83, GPR183, HTR1D, GPRC5B, MRGPRX1, GPR160, RHO, DRD3, HCAR2
Column: 42003_2022_3857_MOESM6_ESM.xlsx-e-Classification_of_camel_SON_basal_genes_-_G_protein_coupled_receptors
Caption: (HUGO Gene Nomenclature Committee)28,29 of their encoded products (Supplementary Fig. S1 and Supplementary Data S**3a–i**)  Supplementary Data S3

Genes (311): GRM1, BDKRB2, ADRB2, MC5R, PTGIR, TAS2R39, MTNR1A, OPRD1, S1PR5, CXCR3, SUCNR1, ADGRG3, C5AR1, GPRC5D, LPAR2, GPR152, PTGDR, CHRM4, ADGRD1, NMUR2, CELSR2, ADGRE5, TAAR1, GHRHR, OPN1SW, GPR88, ADGRF3, GPR62, TAS2R7, P2RY10, ADGRE3, GPRC5C, LGR6, GPR151, GALR2, GLP1R, HTR2B, CCR3, GPRC5B, GPR176, LGR4, BRS3, GPR137, PTGER4, CCKBR, DRD2, NTSR2, P2RY6, PTH1R, ADCYAP1R1, NPBWR2, FZD1, GPR157, ADRA1B, CCR5, CXCR5, TSHR, SCTR, GPR18, GPR26, ACKR2, DRD4, F2RL3, MRGPRF, ADORA2A, ADGRV1, CMKLR2, PTGER1, RXFP4, HRH2, DRD3, GPER1, CYSLTR1, SSTR3, F2R, MC3R, MAS1, ADGRF4, P2RY2, GPR31, C3AR1, OXTR, GPR161, GPR101, GPR55, LPAR3, FZD7, OPRM1, GPR183, FSHR, CCR2, GNRHR, GRM7, GPR87, S1PR2, HTR1D, GPR37, HTR1B, FZD4, GPR65, TAAR2, GPR174, GPR68, GRM2, TPRA1, NPY5R, GPR17, FZD2, P2RY13, FZD8, GPR153, TAS2R41, GPR4, GPRC5A, CX3CR1, ADGRE1, MTNR1B, ACKR1, ADORA2B, HCAR1, GPR61, C5AR2, GPR149, GPR37L1, VIPR1, PTGER2, DRD5, F2RL1, GPR141, RHO, GPR171, P2RY12, ADGRD2, LTB4R2, GABBR1, S1PR4, DRD1, CCR9, ADGRB2, ADRA2A, P2RY1, TAS1R2, TAAR6, GPR82, GPR20, NTSR1, APLNR, TACR1, GPR156, CASR, F2RL2, CHRM2, MC4R, ADGRG1, UTS2R, MCHR2, PTGFR, GPR143, GPRC6A, GABBR2, EDNRA, GPR158, TACR2, ADGRF5, HTR7, CXCR6, PTGER3, HRH4, GPR107, TAS2R38, ACKR4, GPR15, GPR84, GPR85, GPR142, TAS2R42, OPN5, GPR6, CELSR3, GRM3, FZD3, GRM6, LPAR4, TBXA2R, OXER1, HCRTR2, PROKR2, NMUR1, GPR83, GRPR, RXFP2, GRM4, LPAR6, FFAR4, GPR162, OPRK1, HTR1F, NMBR, GPR27, HTR2C, TAS1R1, TAS2R10, HTR1E, NPY2R, S1PR3, ADGRA3, LGR5, GPR173, CNR1, ACKR3, CCR4, CCKAR, CXCR4, HTR2A, LPAR5, FZD9, TAAR5, GPR12, FFAR2, OPRL1, FZD10, CRHR2, GPR132, ADORA1, CCRL2, HRH1, ADGRG7, GHSR, ADGRF1, XCR1, ACKR5, AVPR2, GPR34, CHRM3, PROKR1, CHRM5, HTR5A, BDKRB1, LPAR1, HTR4, TAS1R3, RXFP1, GPR3, NPSR1, NPFFR1, GPBAR1, GIPR, PTH2R, NPFFR2, SSTR1, MCHR1, CCR7, AGTR1, GPR50, TACR3, FZD6, TRHR, GPR179, CYSLTR2, GALR1, ADGRL2, CCR6, SSTR5, S1PR1, HCRTR1, CMKLR1, FZD5, GPR33, ADGRL1, QRFPR, GPR35, ADGRB1, NPY1R, CALCRL, GPR160, CALCR, GRM8, VIPR2, CNR2, ADGRL3, ADGRG4, P2RY14, EDNRB, GPR22, PTAFR, MC2R, SSTR2, TAS2R1, GPR150, GLP2R, ADGRG6, GPR139, ADRA2B, ADGRG2, ADRA1A, AVPR1A, ADGRL4, GRM5, ADGRB3, AVPR1B, GPR19, AGTR2, HRH3, OXGR1, GPR135, CELSR1, CHRM1, ADGRA2, GPR119, HTR1A, PTGDR2
Column: 42003_2022_3857_MOESM6_ESM.xlsx-e-Unnamed_5
Caption: (HUGO Gene Nomenclature Committee)28,29 of their encoded products (Supplementary Fig. S1 and Supplementary Data S**3a–i**)  Supplementary Data S3

Paper: PMC9508118 (part 2 of 3)
